Paper: PMC6156876 (part 1 of 2)
Source: Rummagene, which extracts columns of genes from supplementary tables. Genes are given as human symbols even where the study used another organism, and not in the table's order.

Column: 12864_2018_5089_MOESM4_ESM.xlsx-Diet-hgnc_symbol
Caption: significant DEG for the effect of interaction diet-by-weaning and diet-by-vaccination are summarized in Table **4**  Differentially expressed genes in the blood. Excel file with all differentially expressed genes (DEG; q-value < 0.05). The tabs correspond to each effect of diet, time and diet-by-time in the blood tissue. The columns represent: (1) Ensembl gene ID, (2) HGNC gene symbol, (3) q-values (FDR corrected P-values), (4) fold change, values between 0 and 1 being down-regulated and values bigger than 1 representing the up-regulated in the REST, and (5) standard errors of the fold change. (XLSX 102 kb)
Genes (112): ACHE, AHDC1, ALKBH5, ARSJ, ASIC4, B4GALT2, BFAR, CA11, CC2D1A, CCDC97, CD276, CD300E, CD38, CDC42EP5, CDKN1B, CENPO, CIRSR, CLBA1, CNOT12, CNTNAP1, CRELD1, CSKMT, CYP51A1, DNER, DYNLRB1, E2F2, ELOC, EPB41L4B, ERCC3, ETV4, EZR, FCMR, FCSK, FXYD7, GALNT10, GCLC, GPANK1, GPLD1, HEXIM1, IGF2BP2, IL24, IPO4, ITGB8, JAG2, KSR2, LYPD8, LYRM2, MAF, MDK, MIF, MIF4GD, MORN3, MRGBP, MRPL11, MVK, MYH14, MYO5C, MYO6, NAB2, NAGPA, NEDD4L, NELFCD, NFKBIL1, NIPAL4, NOM1, OSBP2, OTUD7B, P2RY8, PAQR4, PBDC1, PDE4B, PDXP, PHETA2, PITHD1, PKMYT1, PKN3, PLOD2, POMC, POMP, PPP1R3D, PRELID2, PRSS22, PRSS33, QDPR, RAP2B, RIC3, RIMS3, RND3, RTL5, RUBCNL, SCRN3, SFMBT2, SFXN4, SHMT1, SLC1A1, SLC9A9, SNRNP200, SPAG17, SPOUT1, STARD6, TGFBI, THRA, TMEM101, TP53I3, TRMT2A, TSSK2, UFSP1, VPREB3, ZDHHC12, ZMYND19, ZNF316, ZNF684

Column: 12864_2018_5089_MOESM4_ESM.xlsx-Time-hgnc_symbol
Genes (1722): AAAS, AASS, AATF, ABCA3, ABCA5, ABCA6, ABCC1, ABCF2, ABCG1, ABHD11, ABHD2, ABHD5, ABITRAM, ABLIM1, ACAT2, ACCS, ACD, ACE, ACOD1, ACOX1, ACP2, ACP4, ACP5, ACSL4, ACSM3, ACSS3, ACTB, ACTC1, ACTG1, ACTN1, ACTN4, ACVR2B, ACVRL1, ADAM17, ADAMTS2, ADAP1, ADAP2, ADCY3, ADGRG3, ADGRG6, ADGRL1, ADH5, ADPRS, ADTRP, AGAP2, AGFG2, AGO1, AGRN, AIF1, AIFM1, AIG1, AIMP2, AK7, AKAP1, AKNA, AKT2, AKT3, ALAS1, ALCAM, ALG14, ALOX15, ALOX5AP, ALYREF, AMACR, AMER1, AMIGO1, AMIGO2, ANKRD22, ANKRD29, ANKRD33, ANKRD35, ANKRD50, ANKRD54, ANPEP, ANXA3, ANXA6, AOC2, APBA1, APBB1IP, APBB2, APEX1, APLP2, APOM, AQP3, AQP9, AREG, ARF5, ARF6, ARHGAP1, ARHGAP21, ARHGAP24, ARHGAP31, ARHGAP33, ARHGAP5, ARHGDIB, ARHGEF17, ARHGEF3, ARID3A, ARID5B, ARL16, ARMC5, ARRB2, ARSA, ASAH1, ASAP1, ASB6, ASF1B, ASGR2, ASNS, ASPM, ATF3, ATG16L1, ATG16L2, ATG3, ATMIN, ATN1, ATP11A, ATP12A, ATP13A3, ATP1A1, ATP1B3, ATP5F1D, ATP5MC2, ATP6AP1, ATP6V0C, ATP6V1B2, ATP7A, ATP8B2, ATP8B4, ATRN, ATXN10, AURKA, AURKB, AUTS2, B3GALT4, B4GALNT1, B4GALNT4, B4GALT2, B4GAT1, BABAM1, BACH1, BAG1, BATF, BBS2, BCKDHB, BCKDK, BCL11B, BCL6, BCL7B, BCL9L, BCOR, BCORL1, BDH1, BDH2, BEGAIN, BHLHE40, BHLHE41, BIRC5, BMP1, BOLA1, BRCA1, BRD4, BRIP1, BRPF3, BTG3, BTG4, BUB1B, BUD23, BYSL, BZW2, C12orf43, C19orf38, C1QA, C1QBP, C1QTNF12, C1QTNF6, C1RL, C1orf115, C2CD2L, C3, C4orf46, C5orf52, C6orf141, C9orf72, CA11, CAD, CADPS2, CALD1, CALHM2, CALM1, CALM3, CALU, CAMK2N1, CAMSAP2, CAPN1, CAPN14, CAPNS1, CAPS, CARD9, CARM1, CARMIL1, CASP6, CASR, CASTOR1, CBR3, CBX2, CBX6, CCDC110, CCDC124, CCDC136, CCDC187, CCDC73, CCDC8, CCL4, CCNA2, CCNB1, CCNB2, CCNB3, CCND3, CCNG2, CCNI, CCNJ, CCNJL, CCNQ, CCR2, CCR3, CCR7, CCR9, CCT7, CD164, CD2, CD200, CD27, CD300LB, CD320, CD37, CD38, CD3D, CD3E, CD4, CD44, CD5, CD52, CD6, CD63, CD68, CD79A, CD8A, CD8B, CD96, CDC20, CDC25A, CDC25B, CDC42EP4, CDC50A, CDCA7L, CDH10, CDH23, CDIP1, CDK2AP1, CDK2AP2, CDKL4, CDKN1A, CDKN2A, CDKN2C, CDON, CDT1, CENPE, CENPF, CENPN, CENPO, CENPS, CENPT, CENPU, CEP250, CEP68, CEP70, CERS4, CETN2, CFAP20, CFAP73, CFL1, CFP, CHAF1A, CHAMP1, CHD3, CHD4, CHD7, CHERP, CHI3L1, CHP1, CHPF, CHST12, CHST7, CHTF18, CHTF8, CILK1, CIRSR, CITED2, CKAP4, CKAP5, CKB, CKS2, CLBA1, CLCN7, CLDND1, CLEC12A, CLIC1, CLIC2, CLIC4, CLIP3, CLIP4, CLPP, CLSTN1, CMBL, CMKLR1, CMPK1, CMTM4, CMTM8, CNBP, CNDP2, CNGA3, CNIH1, CNN2, CNOT12, CNOT9, CNPY4, COL12A1, COL7A1, COMMD1, COMMD6, COPG1, COPS6, COQ10A, CORO1A, CORO1C, COX6A2, COXFA4L3, CPA4, CPA5, CPPED1, CPTP, CPXM2, CREB3L2, CRELD2, CROT, CRTAM, CRYBB1, CRYBG2, CRYL1, CRYZ, CS, CSAD, CSF1R, CSF3R, CSKMT, CTBP2, CTDSPL, CTNNA1, CTNND1, CTNND2, CTNS, CTPS1, CTPS2, CTSA, CTSB, CTSC, CTSD, CTSH, CTSW, CTSZ, CTTNBP2, CUEDC1, CUEDC2, CUTA, CWC27, CXCL16, CXCR3, CXXC5, CYB5R3, CYFIP2, CYRIA, DAAM2, DAG1, DAGLB, DAPK2, DAPL1, DBNDD2, DCBLD1, DCHS1, DCP1A, DCSTAMP, DDAH2, DDB1, DDB2, DDOST, DDR1, DDT, DDX28, DDX56, DENND11, DENND3, DEPDC1B, DESI2, DEXI, DHCR24, DHCR7, DHDDS, DHRS7, DHX58, DIMT1, DIRAS2, DLC1, DLGAP5, DLK2, DMWD, DMXL2, DNAJB13, DNAJC15, DNAJC3, DNASE1L1, DNASE1L3, DNMT1, DOCK1, DOCK2, DOCK4, DPYD, DSTN, DTL, DTNB, DTNBP1, DTX3, DUSP16, DUSP5, DUSP6, DVL3, DYNC2I2, DYNLL2, DYNLRB1, DYNLT1, DYRK3, DYSF, DZIP1, E2F2, ECE1, ECM1, ECSIT, ECT2, EEF1B2, EEF1G, EFHB, EFL1, EFNA1, EFNB1, EFTUD2, EGLN3, EHBP1, EHD3, EHMT2, EIF1B, EIF2AK2, EIF3B, EIF3D, EIF3F, EIF3L, EIF4A3, ELAVL1, ELFN2, ELMO1, ELP3, EME2, EML6, ENDOD1, ENPP5, ENSA, ENTPD2, EOMES, EPB41L3, EPCAM, EPHX2, EPSTI1, ERBB3, ERCC2, ERCC3, ERCC6L, ERLIN2, ERN1, ERO1A, ESPL1, ESYT1, ETFA, ETS1, EXTL3, F11R, F2RL3, F5, FAAP24, FABP3, FAM135A, FAM167B, FAM178B, FAM20A, FAM216A, FAM241B, FAM3B, FAM43A, FAM78A, FANCD2, FANK1, FASN, FBL, FBXL14, FBXL5, FBXO44, FBXO5, FBXW4, FCER1G, FCHO2, FCRL3, FDX2, FEN1, FES, FGL2, FHL1, FIBP, FIGNL1, FKBP15, FKBP3, FLNB, FLOT2, FN3KRP, FNDC3B, FNIP2, FOSL2, FOXM1, FOXO1, FOXO6, FOXP1, FOXP3, FOXP4, FOXS1, FRMD8, FRZB, FSD2, FZD4, FZR1, G6PD, GAA, GABARAPL2, GABRR1, GALT, GAREM2, GATAD2A, GATAD2B, GBA1, GCC1, GCH1, GDI1, GDPD1, GEMIN8, GFI1, GGH, GGT5, GID4, GINS1, GINS4, GJB2, GK2, GLB1L, GLMN, GLTP, GLUL, GMEB2, GMNN, GMPPB, GMPS, GNA11, GNAL, GNAO1, GNAQ, GNB4, GNPDA1, GOLPH3L, GOT2, GP1BB, GPBAR1, GPR132, GPR55, GPRASP2, GPRIN3, GPX7, GRAMD1C, GRAP2, GRK6, GRM7, GSDMD, GTF2E2, GTF2IRD1, GTF3C1, GXYLT2, GYPC, GZMA, GZMK, GZMM, H1-10, H1-2, H2AX, H2AZ1, HACD1, HACD2, HARBI1, HAT1, HBQ1, HCST, HDAC4, HDAC8, HDGF, HDGFL2, HDLBP, HELLS, HERC6, HERPUD1, HFE, HFM1, HGF, HIP1, HIPK3, HJURP, HK3, HMG20A, HMGA1, HMGB3, HMOX1, HNRNPA0, HRH1, HROB, HS3ST1, HS6ST1, HSF4, HSH2D, HSP90B1, HSPA4L, HSPA5, HSPB8, HYOU1, ICAM1, IDH1, IDH2, IDO2, IER2, IFI44, IFI44L, IFITM1, IFNGR2, IFRD2, IFT57, IGF2R, IGHMBP2, IGSF8, IL10, IL10RA, IL12RB2, IL13RA1, IL16, IL17C, IL17RC, IL18, IL1RN, IL21R, IL27RA, IL2RB, IL2RG, IL4I1, IL6R, IL6ST, ILF3, IMMT, IMPDH1, IMPDH2, INIP, INSIG1, INSR, INTS7, IQSEC2, IRF1, IRF2BP1, IRF4, IRGQ, ITCH, ITGA2B, ITGA4, ITGA6, ITGAE, ITGAL, ITGB6, ITPRIP, IVD, JAK1, JAKMIP1, JAM2, JARID2, JPT2, JUN, KANK2, KAT2A, KAT2B, KATNB1, KAZN, KCND1, KCNK17, KCNK5, KCNN4, KCP, KCTD10, KCTD14, KCTD17, KDELR1, KDM1A, KDM5B, KHDRBS2, KHSRP, KIF11, KIF14, KIF18B, KIF20A, KIF22, KIF23, KIF2C, KIF4A, KIFC1, KLF15, KLHDC3, KLHL12, KLHL8, KLRK1, KNTC1, KPNA2, KREMEN2, KRT24, KRTCAP2, KYNU, LAMP3, LANCL1, LAP3, LBH, LCK, LDLR, LEF1, LEO1, LGALS8, LGALSL, LIG1, LIMD2, LIPA, LIX1L, LMO2, LONRF3, LPAR5, LPCAT2, LPIN2, LPL, LRP1, LRP5, LRRC20, LRRC28, LRRC32, LRRC45, LRRC59, LRRC8A, LSM4, LTBP1, LTBR, LTC4S, LUZP1, LY6E, LY6G6C, LY6G6D, LYPD8, LYPLAL1, LYSMD1, MAFB, MAG, MAGED1, MAN1B1, MAOB, MAP1B, MAP1S, MAP2, MAP2K3, MAP2K6, MAP4K5, MAP7D1, MAPK3, MAPKAP1, MAPRE2, MAPRE3, MARVELD1, MBD3, MCAM, MCAT, MCC, MCM10, MCM2, MCM4, MCM5, MCM6, MCM7, MCOLN1, MCPH1, MDH1, ME1, MECP2, MED18, MEN1, MEP1B, MERTK, MEST, METRNL, METTL14, MEX3A, MFHAS1, MFNG, MFSD2A, MGAT4B, MGAT5, MICU1, MICU3, MIEN1, MIF, MINDY3, MIS18BP1, MKI67, MKNK1, MKNK2, MLLT1, MLXIP, MMP11, MMP25, MMS22L, MOB3A, MOBP, MOCOS, MOCS2, MOCS3, MOGAT1, MOGS, MOSPD3, MOV10, MOV10L1, MPI, MPIG6B, MPP1, MR1, MRC1, MRO, MRPL15, MRPL43, MRPL53, MRPL57, MRPS2, MRPS21, MRPS24, MRPS25, MRPS26, MRPS27, MRPS34, MRTFB, MS4A7, MSH2, MSH6, MSRB2, MT-ATP8, MT-CO3, MT-ND3, MT-ND4, MT-ND4L, MT-ND5, MT-ND6, MTA2, MTF1, MTFR2, MTHFD1, MTRFR, MTURN, MVP, MYBL2, MYBPH, MYC, MYH14, MYH9, MYL12A, MYL6B, MYLK, MYO1C, MYO5C, MYOF, MYRIP, MZB1, N4BP2L1, NAA60, NACC1, NACC2, NAGA, NAGK, NAGLU, NAIP, NANP, NANS, NAXE, NCAPG, NCAPG2, NCAPH, NCDN, NCK2, NCLN, NCOA3, NCOA6, NDRG1, NDUFB5, NDUFS5, NECTIN2, NEIL3, NENF, NET1, NETO2, NEU1, NEXN, NFAM1, NFATC1, NFATC2, NFATC3, NFE2L2, NFIA, NFIC, NFIL3, NHEJ1, NHERF1, NHSL2, NID2, NINJ1, NIP7, NIPSNAP1, NLGN2, NLRC4, NLRP3, NLRX1, NME4, NOB1, NOD1, NOD2, NOL4L, NONO, NOP16, NOP53, NOTCH2, NPHP1, NR1H3, NR2C1, NRAP, NRIP3, NRM, NRP1, NRP2, NSD2, NSL1, NT5C3A, NT5DC2, NTPCR, NUCB1, NUCB2, NUDT1, NUDT16, NUDT7, NUP50, NUTF2, NXT1, NXT2, OAF, OASL, OBSL1, OCLN, OGFRL1, OLR1, ORAI2, ORAI3, ORC1, ORMDL3, OSBPL8, OSGEP, OXA1L, OXNAD1, P2RY1, P2RY10, P2RY8, P4HA2, P4HB, PACS1, PAFAH2, PAIP2, PAM, PAPSS2, PAQR8, PARN, PARP1, PARP3, PARP8, PARVB, PBX4, PCBP1, PCED1B, PCNA, PCYOX1, PDE1B, PDE3A, PDE3B, PDE4B, PDE8B, PDF, PDGFRA, PDIA6, PDK4, PDLIM1, PDP2, PDXK, PDZK1IP1, PEAK1, PEBP1, PECAM1, PELO, PFAS, PFKFB4, PFKL, PGM2, PGM2L1, PGM5, PHB2, PHC1, PHC2, PHETA1, PHF13, PHF19, PHF23, PHGDH, PHKG2, PHOSPHO2, PHTF1, PIAS4, PIF1, PIGW, PIK3C2G, PIK3CG, PIK3IP1, PIMREG, PITPNM2, PJA2, PKD2L2, PLBD2, PLCB3, PLCD3, PLCL2, PLD1, PLD3, PLEKHA5, PLEKHG7, PLEKHH1, PLET1, PLOD1, PLOD2, PLS3, PLSCR3, PLXDC2, PLXNA1, PMM1, POC1A, POLA1, POLD2, POLDIP2, POLE, POLE3, POLR1B, POLR1C, POLR2A, POLR2E, POMP, POP5, POU2AF1, PPA2, PPARD, PPBP, PPIB, PPIE, PPIL1, PPM1G, PPP1CC, PPP1R16B, PPP1R8, PPP2CA, PPP2R1A, PPT1, PRAG1, PRC1, PRDX1, PRDX2, PRDX4, PRDX6, PREB, PRELID2, PRF1, PRKACA, PRKACB, PRKAR2A, PRKCH, PRKCI, PRKCQ, PRKCSH, PRKD2, PRKG1, PRKRIP1, PRMT1, PRMT2IP, PRPF19, PRPS1, PRR12, PRR5L, PRRC1, PRRT3, PRSS36, PSAP, PSD3, PSMC2, PSMC5, PSMD8, PSMF1, PSMG4, PTER, PTGFRN, PTGS2, PTH1R, PTK2B, PTP4A2, PTPN7, PTPRB, PTPRCAP, PTPRE, PUF60, PVRIG, PWP1, PWWP2B, PXDC1, PYCR1, PYGB, QSOX1, QSOX2, R3HCC1, RAB20, RAB25, RAB29, RAB37, RAB3A, RAB7B, RAB8A, RABIF, RAC2, RACK1, RAD23A, RAD51B, RAI1, RALGDS, RAMP3, RANBP17, RANGRF, RAP2B, RAPGEF4, RARS1, RASAL3, RASL10B, RASSF4, RASSF5, RAVER1, RBBP4, RBBP7, RBBP8, RBBP9, RBM15B, RBM47, RBMS1, RCN3, REC8, RECQL4, REEP2, RENBP, RESF1, RET, REX1BD, RFC3, RFC5, RFLNB, RGS18, RGS20, RGS3, RHOF, RHOH, RHOU, RIDA, RIGI, RILPL2, RNASE4, RNASEH2A, RNASEH2C, RNF24, RNF44, RNPS1, ROGDI, ROM1, ROR2, RPA1, RPA3, RPIA, RPL10A, RPL13, RPL14, RPL15, RPL18, RPL18A, RPL24, RPL26, RPL29, RPL32, RPL34, RPL36, RPL36A-HNRNPH2, RPL37A, RPLP0, RPLP1, RPLP2, RPN2, RPP25L, RPRD1B, RPRD2, RPS10, RPS11, RPS13, RPS17, RPS18, RPS20, RPS21, RPS26, RPS28, RPS29, RPS3, RPS5, RPS8, RPSA, RRAS2, RRM1, RRM2, RRS1, RSU1, RUNDC3A, RUNX3, RUVBL1, RUVBL2, RWDD1, RXRA, RYBP, S100A8, S100A9, S1PR1, S1PR5, SACK1D, SAE1, SAMD3, SAMD4A, SASH3, SATB1, SBF2, SCAF1, SCAMP4, SCAND1, SCAP, SCARB1, SCARF1, SCIN, SCPEP1, SDCBP, SDE2, SDS, SDSL, SEC61A1, SEL1L, SEL1L3, SELENON, SELENOW, SEMA3C, SERBP1, SERPINE1, SERPINE2, SERPINI1, SERTAD2, SESN2, SF3A1, SF3A2, SF3A3, SF3B2, SF3B3, SF3B6, SFXN4, SGCA, SGSH, SGSM3, SGTA, SH2D1A, SH3BGRL, SH3BP1, SH3KBP1, SHARPIN, SHCBP1, SHFL, SHISA5, SHMT2, SHOC1, SHTN1, SIGLEC10, SIPA1L3, SIT1, SIVA1, SKAP1, SKAP2, SLA2, SLC10A3, SLC11A1, SLC12A7, SLC13A5, SLC15A3, SLC16A5, SLC16A6, SLC16A9, SLC17A9, SLC1A1, SLC1A5, SLC22A4, SLC25A1, SLC25A19, SLC25A23, SLC25A27, SLC25A35, SLC25A37, SLC25A4, SLC26A11, SLC26A6, SLC28A3, SLC29A1, SLC2A6, SLC2A9, SLC31A1, SLC31A2, SLC35A4, SLC35B2, SLC35C1, SLC35F6, SLC35H1, SLC36A1, SLC39A14, SLC39A7, SLC3A1, SLC40A1, SLC41A1, SLC43A2, SLC44A1, SLC45A4, SLC46A2, SLC4A10, SLC5A6, SLC66A2, SLC66A3, SLC6A4, SLC6A6, SLC7A6OS, SLC9A1, SLCO4C1, SLCO5A1, SLMAP, SMAD7, SMARCA1, SMARCA4, SMARCB1, SMARCC2, SMARCD1, SMARCE1, SMC2, SMCO4, SMIM3, SMOX, SMPD3, SMURF1, SND1, SNRPB, SNRPD2, SNRPD3, SNU13, SNX10, SNX20, SNX24, SOAT1, SOCS7, SORD, SOWAHD, SP2, SPA17, SPAG5, SPATA2L, SPATA32, SPC25, SPDEF, SPDL1, SPHK1, SPI1, SPMIP2, SPN, SPNS1, SPOPL, SPRED1, SPSB1, SPTAN1, SPTBN1, SPTY2D1, SQLE, SRD5A1, SREBF1, SREBF2, SRF, SRM, SRP68, SRXN1, SSBP3, SSNA1, SSPN, SSR1, SSR2, SSR4, SSRP1, STEAP3, STEAP4, STIL, STING1, STK40, STMN1, STMP1, STN1, STOM, STOML1, STRA8, STRBP, STRIP2, STT3A, STX11, STX2, STXBP6, SUCLG1, SUCNR1, SULT4A1, SULT6B1, SUMO2, SUN2, SUPT16H, SUSD6, SUV39H1, SYCE2, SYNJ1, SYNPO2, SYT10, SYT11, SYT2, SYT4, SYTL1, TAB1, TAC3, TADA2A, TAOK3, TARM1, TARS1, TBC1D20, TBC1D24, TBC1D25, TBC1D2B, TBC1D32, TBC1D8, TBC1D9, TBCC, TBCD, TBL2, TBX21, TBXA2R, TBXAS1, TCEAL1, TCF19, TCF7, TCIRG1, TCN1, TCN2, TCP1, TCTN1, TDRD6, TDRD9, TEAD2, TENT5C, TEP1, TEX2, TEX30, TFEC, TFF2, TFIP11, TFR2, TGM2, THAP11, THAP9, THBS1, THEMIS, THOC3, THOP1, TIAM2, TICRR, TIFA, TIGD3, TIGD5, TIMD4, TIMP2, TIPE1, TIPE2, TJP3, TK1, TLE1, TLE5, TLN1, TLR10, TLR5, TMCC2, TMCC3, TMED10, TMEM106A, TMEM106C, TMEM139, TMEM150B, TMEM163, TMEM184B, TMEM185B, TMEM213, TMEM214, TMEM242, TMEM255B, TMEM51, TMEM9, TMEM97, TMSB4Y, TMUB1, TNFAIP2, TNFAIP3, TNFRSF1A, TNFRSF1B, TNNT3, TNRC6C, TNS3, TNXB, TOB2, TOM1L1, TOMM20, TONSL, TOP2A, TOR2A, TOR3A, TP53, TPCN2, TPK1, TPM1, TPP1, TPST2, TPX2, TRAF1, TRANK1, TRAPPC5, TRAT1, TREM1, TREM2, TREML1, TRIB2, TRIB3, TRIM24, TRIM28, TRIM44, TRIM47, TRIM58, TRIM65, TRIM9, TRMT1, TRPC6, TRPM2, TRPM3, TRPT1, TSPAN3, TSPAN32, TSPAN33, TSPYL4, TTC28, TTC7B, TTLL4, TTLL7, TTN, TTYH3, TUBA1A, TUBA1B, TUBA4A, TUBB, TUBB1, TUBB2A, TUBB2B, TUBB3, TUBB4B, TUFM, TXNDC16, TXNL4B, TXNRD1, TYROBP, UBA52, UBA7, UBALD1, UBB, UBE2C, UBE2D3, UBE2J2, UBE2S, UBE2V1, UBTF, UBXN1, UCHL3, UCK2, UGDH, UGGT1, UHRF1, UNC119, UNG, UPB1, UQCC4, URB2, USP10, USP5, UXT, VAMP3, VAT1, VAV2, VCP, VEGFB, VGLL4, VMP1, VOPP1, VPS25, WBP2, WDR1, WDR31, WDR46, WDR62, WDR75, WEE1, WFIKKN1, WIPI1, WNK1, WSB1, WWC2, XAF1, XDH, XG, XPO5, XRCC1, XRCC5, YIPF2, YLPM1, YTHDF1, YTHDF2, YWHAQ, ZBED6, ZBTB12, ZBTB2, ZBTB4, ZBTB42, ZC3H14, ZC3HAV1L, ZCCHC14, ZCCHC3, ZCCHC7, ZDHHC2, ZDHHC20, ZFP36L2, ZFP64, ZFYVE16, ZFYVE21, ZFYVE9, ZHX2, ZMYND8, ZNF142, ZNF174, ZNF182, ZNF197, ZNF235, ZNF296, ZNF333, ZNF354B, ZNF362, ZNF365, ZNF414, ZNF444, ZNF467, ZNF469, ZNF574, ZNF575, ZNF619, ZNF689, ZNF70, ZNF786, ZNF821, ZNF831, ZNFX1, ZSCAN31, ZSWIM6

Column: 12864_2018_5089_MOESM4_ESM.xlsx-Diet-by-Time-hgnc_symbol
Genes (148): ACE, ACP3, ADGRL3, ADSS1, AICDA, ALDH3B2, ARHGAP33, ASF1B, ASPM, AVIL, BARD1, BIRC5, BMP6, BRCA1, BUB1B, C1orf115, C4orf46, C6orf141, CACNA1E, CCL4, CCN5, CCNB2, CCNB3, CCR10, CD109, CDC20, CENPE, CENPF, CENPN, CENPU, CHI3L2, CHST9, CMTM8, COL7A1, DEPDC1B, DNA2, DNAI2, DTL, DUSP8, ECT2, EFHD1, ELF3, ERCC6L, ERICH6, FANCB, FANCD2, FCRL6, FGD5, FGF1, FHIP2B, FOXM1, GINS1, GMNN, GPR161, GPR176, GPR68, GPRIN3, GRHL1, H1-2, H2AC21, HJURP, HS3ST6, HSP90B1, HYKK, IGSF9, IL18, IL2RB, IQUB, ITIH5, KANK2, KCTD17, KIF2C, KIF4A, KIR3DS1, KLHL1, KLRF1, KLRK1, KPNA5, KREMEN2, KRT24, LIPJ, MC2R, MCM10, MKI67, MMP17, MOBP, MS4A7, MTFR2, MZB1, NADK2, NEIL3, NFIB, NQO1, NUCB2, OASL, OGN, ORC1, PAIP2B, PGAP1, PGM2L1, PIF1, PIK3C2G, PKP1, PLVAP, PPFIA4, PRC1, PRF1, PRSS36, PTGER2, PYCR1, QRICH2, RAB39B, RAB7B, RBBP8, RGS6, RHOU, RILP, RND1, ROPN1L, ROR2, RRM2, RTL6, S100A5, S100A9, SACK1D, SAMD3, SEMA3A, SGCA, SH2D1A, SLC8A3, SLC9C2, SMC2, SPAG5, SPC25, SPDL1, SPRY4, SVOPL, SYCE2, SYT11, TDRD9, TDRKH, TEX29, TICRR, TIGD3, TOP2A, TYR, VWA5B2, ZMYND10

Column: 12864_2018_5089_MOESM2_ESM.xlsx-Diet-hgnc_symbol
Caption: The 10 most significant DEG for the effect of sex are summarized in Table **2**  Differentially expressed genes in muscle. Excel file with all differentially expressed genes (DEG; q-value < 0.05). The tabs correspond to each effect of diet, sex and diet-by-sex in the muscle tissue. The columns represent: (1) Ensembl gene ID, (2) HGNC gene symbol, (3) q-values (FDR corrected P-values), (4) fold change, values between 0 and 1 being down-regulated and values bigger than 1 representing the up-regulated in the REST, and (5) standard errors of the fold change. (XLSX 215 kb)
Genes (727): A4GALT, AAK1, AASS, ABCA10, ABCG1, ACAD11, ACAT2, ACOT2, ADAMTS6, AEBP1, AFG2A, AK5, AKAP7, AKIRIN2, ALCAM, ALDH7A1, ALG11, ALG3, ALPK3, AMPD3, ANGPT4, ANK3, ANKMY2, ANKRD46, ANO5, AP1AR, APH1A, AQP3, AQP4, AQR, ARCN1, ARHGAP24, ARHGAP36, ARID5A, ARMCX2, ARRDC3, ARSI, ARSJ, ARVCF, ASB1, ASB9, ASPN, ATE1, ATP10D, ATP5ME, ATP5MJ, ATP5PF, ATP6V0B, ATP6V1G2, B3GNT7, BACH1, BACH2, BAG2, BAHD1, BAIAP2L1, BCCIP, BCLAF1, BDH1, BDNF, BEAN1, BGN, BIRC6, BLK, BLOC1S5, BLVRB, BMAL1, BMP4, BMPR2, BNIP3, BOLA2B, BOP1, BRD7, BSG, BTBD7, BTBD8, BTC, BTRC, BUD13, C1GALT1, C1orf122, C2orf42, C2orf68, C2orf69, C6orf141, C9orf43, CABLES1, CACNA2D2, CACNG7, CALCOCO2, CAPN3, CARNS1, CASTOR1, CBLN4, CCDC92, CCL1, CD59, CD63, CDC27, CDCA7, CDHR4, CDK2AP2, CDK4, CECR2, CENPS, CEP162, CEP192, CEP41, CETN2, CFAP410, CFI, CHD5, CHN1, CHTF8, CIB1, CIDEB, CIMAP1C, CIMIP7, CISD2, CIST1, CKAP2, CKAP5, CLCN5, CLDN11, CLIC3, CLIC5, CLTC, CNOT6, COG5, COG7, COL11A1, COL11A2, COL12A1, COL22A1, COL28A1, COL8A2, COMP, COMTD1, COX7A2L, CREBRF, CRIP1, CRLF3, CRYZL1, CSRNP3, CXXC5, CYLD, CYP1B1, CYP26B1, CYP4B1, CYP51A1, CYSLTR2, CYTIP, DAPK2, DBT, DCAF1, DCAF7, DCLK3, DCTN4, DDX10, DDX19A, DDX21, DDX25, DDX3X, DEGS1, DENND5B, DENND6A, DHFR, DHH, DHRS4, DHX40, DHX9, DIS3, DIS3L2, DMAC2L, DNAH11, DNAJC18, DNMBP, DOLK, DORIP1, DUSP16, DUSP29, DVL2, DYNC1H1, DYNC1LI1, ECHDC2, EDC4, EDRF1, EI24, ELMO1, ERAP2, ERRFI1, ESS2, ETFRF1, ETNPPL, EXD1, EXOC6, EXTL2, EZH1, FAM13A, FAM149A, FAM151B, FAM221A, FAM241A, FARS2, FBLN1, FBLN7, FBP2, FBXL15, FBXO30, FBXW11, FCGRT, FHDC1, FHIP2A, FIBIN, FIG4, FIGN, FILIP1, FLYWCH1, FMNL2, FOXO3, FOXP1, FRRS1L, GABRG2, GAS1, GEN1, GLI3, GLIPR1L2, GLP2R, GLRX, GLRX2, GLRX3, GLYAT, GNA13, GNAI3, GNAT1, GNE, GOLGA2, GPBP1, GPD1, GPD2, GPR137C, GPSM1, GPT, GRB14, GREB1, GRIA2, GRIK3, GSE1, GSKIP, GTF2A1L, GYS1, H3-5, H4C16, HAUS6, HBEGF, HDDC3, HDLBP, HENMT1, HIGD1B, HIRIP3, HK2, HMGCR, HMGN3, HNRNPC, HPCAL1, HPS5, HRH2, HS3ST1, HSF2, HSP90B1, HSPA5, HSPA6, HSPB3, HSPB8, HTR6, HTRA1, HUNK, ICE1, IER5, IGF2BP2, IGF2BP3, IGF2R, IL12RB2, IL20RB, ILF2, ILF3, ING3, INHA, INSR, INTS3, INTS4, INTU, IQGAP2, IRAG2, IRF6, ISM1, ISOC2, ITCH, ITPK1, IVD, JAM3, JOSD1, JPH2, JTB, KASH5, KBTBD4, KCNC4, KCNE3, KCNJ2, KCNK12, KCNS3, KCTD1, KCTD6, KIDINS220, KIF1B, KITLG, KLF15, KLHL13, KPNA1, KREMEN1, KYAT3, L3MBTL3, LACC1, LACTB, LAMA2, LARS1, LAT, LCORL, LCTL, LHPP, LIG3, LIPM, LITAF, LLPH, LMNB2, LMO7, LPGAT1, LPP, LRIF1, LRRC30, LYRM2, LYSET, MACIR, MAFA, MAFK, MANF, MAP1A, MARCHF3, MATK, MBNL2, MCM10, MEAF6, MED17, MED27, MEGF9, MEOX2, MFAP1, MGAT1, MINDY2, MLIP, MLLT11, MLX, MMRN1, MMUT, MNS1, MOB1A, MOB3A, MOSPD3, MPHOSPH10, MRAP2, MRGBP, MRPL41, MRPS21, MTFR1, MTFR2, MTLN, MTMR2, MXRA5, MYH15, MYH8, MYLK4, MYNN, MYO16, MYO1B, MYO9A, MYOM2, MYPN, NAA15, NAB1, NACC2, NCEH1, NDN, NDUFA10, NDUFS6, NDUFS8, NECTIN3, NFIC, NFKBIA, NGF, NIFK, NIPA1, NMT2, NOC3L, NOL6, NOP2, NOP53, NOP58, NOS1, NOVA2, NPC1, NRAP, NRGN, NRIP3, NSF, NUP205, NUP50, OGA, OIP5, OOEP, OTUB2, OXCT1, OXSM, P3H2, P4HA1, P4HA3, P4HTM, PACSIN1, PAQR9, PARG, PATZ1, PBX3, PCED1B, PDE6D, PDIA4, PDK2, PDS5B, PEDS1, PELI1, PELI2, PERP, PES1, PFKFB2, PHACTR2, PHF20, PHF24, PHLPP2, PHYHD1, PIAS3, PIBF1, PICALM, PIGA, PIK3CA, PIK3CG, PINX1, PITX1, PLAGL1, PLEC, PLEKHF1, PLEKHM1, PLOD2, PLXNA1, PMP22, PNCK, PNRC1, POFUT4, POLA1, POLR2L, POU2F2, PPM1L, PPP1R11, PPP1R15B, PPP1R16A, PPP2R3A, PPP4R1, PRDX4, PRICKLE2, PRIM1, PRKAA1, PRKRIP1, PRMT5, PRRG1, PRSS36, PSEN1, PSMG3, PSMG4, PTAR1, PTGR3, PTK2B, PTPN4, PUM2, PXMP2, QSER1, RAB11B, RAB11FIP2, RAB11FIP3, RAB33B, RAB35, RAB40B, RAB8A, RABGGTA, RAD1, RAD21, RAD51C, RALGAPA2, RAP1A, RAP1B, RAP2B, RASD2, RASL10B, RASSF4, RB1, RCAN3, RELN, RFESD, RGS14, RGS16, RHNO1, RICTOR, RILP, RIOK3, RLF, RND3, RNF115, RNF145, RNF168, RNF208, ROCK2, ROPN1, RPF1, RPL15, RPS15, RRAD, RRAS2, RSBN1L, RSPO2, RTF2, RUNX2, RUSC2, RYR2, SAMD10, SAMTOR, SAR1B, SCLT1, SCN1B, SCN2B, SCN3B, SCNM1, SEC23IP, SEC24B, SELP, SEMA3D, SENP7, SERGEF, SF3B4, SGPP1, SHOX2, SIRT5, SLC10A5, SLC16A14, SLC1A3, SLC22A16, SLC25A13, SLC2A1, SLC46A3, SLC4A9, SLC6A1, SLC9A7, SLCO3A1, SMAD4, SMAD9, SMG1, SMIM11, SMIM3, SMTNL1, SMU1, SMURF2, SNCAIP, SNTB2, SOBP, SPACDR, SPATA1, SPATA13, SPATA18, SPATA24, SPCS1, SPDYA, SPINT2, SPOCK2, SPOP, SRFBP1, SRPRA, SRPX2, SS18, ST14, STAM2, STK38, STOX2, STRN, STX11, SUPT6H, SYDE2, SYNGR1, SYT8, TACR3, TAF4, TAF4B, TAF8, TBC1D10C, TBC1D15, TBC1D19, TBC1D32, TBC1D5, TCF20, TECRL, TESPA1, THBS4, THEM6, THNSL1, THSD1, TIAL1, TIAM2, TIGD4, TIGD7, TIMM8B, TK1, TLN2, TM2D2, TM9SF2, TMC7, TMCC2, TMEM11, TMEM170A, TMEM176A, TMEM176B, TMEM203, TMEM250, TMEM38B, TMEM51, TMEM60, TMEM65, TMEM70, TMF1, TMT1B, TMTC1, TNC, TNKS, TNMD, TOE1, TOP2B, TOR1AIP1, TOX, TPPP3, TPR, TRAPPC6B, TRHR, TRIM27, TRIM33, TRPM6, TSC22D2, TSPAN5, TSPAN7, TSPYL1, TSPYL4, TTC39C, TTLL7, TYRO3, TYW5, UBALD2, UBC, UBQLN1, UGGT1, UPF1, USP10, VAMP5, VAT1, VBP1, VGLL2, VMA12, VMA22, VPS25, VPS36, VPS45, VPS8, WASHC4, WDFY4, WDHD1, WDR20, WDR55, WDR62, WDR83, WRNIP1, WTIP, XBP1, XPO7, XRCC6, YBX3, YTHDC1, YWHAG, YWHAQ, ZBED6, ZBTB20, ZBTB42, ZC3H11A, ZDHHC19, ZFAND1, ZFP1, ZFYVE19, ZIC3, ZNF174, ZNF233, ZNF266, ZNF281, ZNF300, ZNF304, ZNF395, ZNF410, ZNF420, ZNF423, ZNF432, ZNF446, ZNF511, ZNF606, ZNF710, ZNF75A, ZNF827, ZNF891, ZSWIM4, ZW10
